Source: Rummagene, which extracts columns of genes from supplementary tables. Genes are given as human symbols even where the study used another organism, and not in the table's order.

Genes (1304): AAK1 AARS1 ABCB8 ABCD1 ABCD3 ABCF3 ABHD16A ABI1 ABI2 ABLIM1 ACACA ACAT1 ACLY ACO2 ACOT13 ACP1 ACSL3 ACSL4 ACSL6 ACTB ACTN1 ACTN2 ACTN3 ACTN4 ACTR1A ACTR1B ACTR2 ACTR3 ADAM22 ADAM23 ADD1 ADD2 ADD3 ADGRB1 ADGRL1 AFDN AFG3L2 AGAP1 AGAP2 AGAP3 AGK AGL AGPAT5 AHCY AHCYL1 AHNAK AHSA1 AIP AK1 AK3 AK5 AKAP12 AKR1A1 AKR1C1 AKR1C2 AKR7A2 ALDH1L1 ALDH2 ALDH3A2 ALDH4A1 ALDH5A1 ALDH6A1 ALDH7A1 ALDOA ALDOC AMPD2 AMPH ANK1 ANK2 ANK3 ANKFY1 ANKRD24 ANKS1B ANXA1 ANXA11 ANXA2 ANXA5 ANXA6 ANXA7 AP1B1 AP1M1 AP1S1 AP2A1 AP2A2 AP2B1 AP2M1 AP2S1 AP3B1 AP3B2 AP3D1 AP3M2 AP3S1 AP3S2 APC APOD APOE APOL2 APPL1 APPL2 AQP1 AQP4 ARCN1 ARF1 ARF3 ARF5 ARFGAP2 ARFGEF2 ARHGAP1 ARHGAP21 ARHGAP23 ARHGAP26 ARHGAP35 ARHGAP39 ARHGAP44 ARHGDIA ARHGEF2 ARHGEF7 ARPC2 ARPC3 ARPC4 ARRB1 ATAD1 ATAD3A ATAT1 ATIC ATL2 ATP12A ATP1A1 ATP1A2 ATP1A3 ATP1A4 ATP1B1 ATP1B2 ATP2A1 ATP2A2 ATP2B1 ATP2B2 ATP2B3 ATP2B4 ATP4A ATP5F1A ATP5F1B ATP5F1C ATP5F1D ATP5ME ATP5MF ATP5MG ATP5PB ATP5PD ATP5PO ATP6V0A1 ATP6V0D1 ATP6V1A ATP6V1B2 ATP6V1C1 ATP6V1D ATP6V1E1 ATP6V1E2 ATP6V1G1 ATP6V1G2 ATP6V1H ATP8A1 ATP8A2 ATXN10 AUH B3GAT3 BAG3 BAG5 BAG6 BAIAP2 BASP1 BCAN BCAS1 BCR BEGAIN BIN1 BLVRB BRSK1 BSG BSN C1QBP C1QC C3 CA2 CA4 CACNA2D1 CACNA2D2 CACNB1 CACNB3 CACNB4 CACYBP CAD CADPS CALCOCO1 CALM1 CALM2 CALM3 CAMK2A CAMK2B CAMK2D CAMK2G CAMKK1 CAMKK2 CAMSAP3 CAND1 CAND2 CAP1 CAP2 CAPG CAPN1 CAPZA1 CAPZA2 CAPZB CASK CASKIN1 CBR1 CBR3 CC2D1A CCDC124 CCDC22 CCDC93 CCNY CCT2 CCT3 CCT4 CCT5 CCT6A CCT6B CCT7 CCT8 CD59 CD9 CDC42 CDC42BPA CDC42BPB CDC42EP4 CDH10 CDH13 CDH2 CDH4 CDK18 CDK5 CDK5RAP3 CDKL5 CFL1 CFL2 CHCHD3 CHCHD6 CHL1 CHMP1A CHMP4B CISD1 CIT CKAP4 CKAP5 CKB CKMT1B CLASP1 CLASP2 CLIP2 CLIP3 CLTA CLTB CLTC CLU CMPK1 CNDP2 CNP CNTN1 CNTN2 CNTNAP1 CNTNAP2 COG3 COPA COPG1 CORO1A CORO1B CORO1C CORO2A CORO2B COX4I1 COX5A COX5B COX6B1 COX6C COX7A2L COXFA4 CPNE6 CPT1A CRAT CRIP2 CRKL CRMP1 CRYAB CS CSE1L CSNK1D CSNK1E CSNK2A1 CSNK2A2 CSRP1 CTBP1 CTNNA1 CTNNA2 CTNNB1 CTNND1 CTNND2 CYB5R1 CYBRD1 CYCS CYFIP1 CYFIP2 CYLD CYRIA CYRIB CYTH2 CYTH3 DAAM1 DAAM2 DAB2IP DAD1 DARS1 DBN1 DBNL DBT DCAKD DCLK1 DCLK2 DCTN1 DCTN2 DCTN3 DCTN4 DCX DDAH1 DDOST DDRGK1 DDX1 DDX17 DDX3X DDX6 DECR1 DES DHX30 DIP2B DIRAS2 DLAT DLD DLG1 DLG2 DLG3 DLG4 DLGAP1 DLGAP2 DLGAP3 DLGAP4 DLST DMTN DMWD DMXL2 DNAJA1 DNAJA2 DNAJA3 DNAJB1 DNAJB4 DNAJB6 DNAJC11 DNAJC13 DNAJC19 DNAJC6 DNM1 DNM1L DNM2 DNM3 DOCK1 DOCK2 DOCK3 DOCK4 DOCK5 DOCK9 DPP6 DPYSL2 DPYSL3 DPYSL4 DSP DST DSTN DTNA DUSP3 DYNC1H1 DYNC1I1 DYNC1I2 DYNC1LI1 DYNC1LI2 DYNLL1 DYNLL2 DYNLRB1 DYNLRB2 ECI2 EEA1 EEF1A1 EEF1A2 EEF1D EEF1G EEF2 EFHD2 EFR3A EHD1 EHD3 EHD4 EIF2AK2 EIF2S1 EIF4A2 EIF4G1 ELFN2 ELMO2 EMC2 ENO1 ENO2 ENO3 EPB41 EPB41L1 EPB41L2 EPB41L3 EPB42 EPHA4 EPRS1 EPS15L1 EPX ERBIN ERC1 ERC2 ERLIN1 ERLIN2 ESYT1 ESYT2 ETFB EVL EXOC1 EXOC2 EXOC3 EXOC4 EXOC5 EXOC6 EXOC6B EXOC7 EXOC8 EZR FAAH FAM107A FARP1 FARSA FARSB FASN FBXO2 FDPS FGB FGF2 FGG FH FIS1 FKBP15 FKBP1B FKBP4 FKBP8 FLII FLNA FLOT1 FLOT2 FMN2 FMNL1 FMNL2 FMNL3 FRYL FSCN1 FSD1 FTH1 FXR2 FYN G6PD GABARAPL2 GABBR1 GABBR2 GABRA1 GABRA4 GAK GAP43 GAPDH GAPVD1 GAS7 GDAP1 GDAP1L1 GDI1 GDI2 GFAP GGA3 GIPC1 GIT1 GJA1 GK GLIPR2 GLS GLUD1 GLUL GNA11 GNA13 GNA14 GNAI1 GNAI2 GNAI3 GNAO1 GNAQ GNAS GNAZ GNB1 GNB2 GNB4 GNB5 GNG12 GNG2 GNG3 GNG7 GNL1 GNPAT GOLGA7B GOLGB1 GOT1 GOT2 GPD2 GPHN GPI GPR158 GPSM1 GPX1 GPX4 GRHPR GRIA1 GRIA2 GRIA3 GRIA4 GRIN1 GRIN2A GRIN2B GRIN2D GRK2 GRM2 GRM5 GSK3B GSN GSTK1 GSTM2 GSTM3 GSTO1 GSTP1 HACD3 HADH HADHA HADHB HAPLN1 HAPLN2 HARS2 HCK HDLBP HECW1 HECW2 HGS HIGD1A HIP1 HIP1R HK1 HMOX2 HNRNPA1 HNRNPK HNRNPM HOMER1 HOMER2 HOOK3 HSD17B12 HSD17B4 HSDL1 HSDL2 HSP90AA1 HSP90AB1 HSP90B1 HSPA12A HSPA1A HSPA1B HSPA1L HSPA2 HSPA4 HSPA4L HSPA5 HSPA6 HSPA8 HSPA9 HSPB1 HSPB8 HSPD1 HSPH1 HTT IARS1 ICAM5 IDH2 IDH3A IGSF21 IGSF8 IMMT IMPA1 INA INF2 IPO5 IPO7 IQGAP1 IQSEC1 IQSEC2 IQSEC3 IRGQ IST1 ITSN1 ITSN2 JUP KALRN KANK2 KARS1 KCNAB2 KCNQ2 KIAA0408 KIAA1217 KIAA1549 KIF1A KIF20B KIF2A KIF2B KIF2C KIF3A KIF5A KIF5B KIF5C KLC1 KLC2 KPNA1 KPNB1 KRAS KTN1 L1CAM LAMTOR1 LANCL1 LAP3 LASP1 LCP1 LDHA LDHB LETM1 LGI1 LIMA1 LIMCH1 LIN7A LIN7B LIN7C LINGO1 LIPE LLGL1 LMNB2 LMO7 LMTK2 LMTK3 LONP1 LRP1 LRPPRC LRRC47 LRRC59 LRRC7 LRSAM1 LSAMP LYN MACF1 MACROD1 MADD MAG MAGI2 MAOA MAOB MAP1A MAP1B MAP1LC3A MAP2 MAP2K1 MAP2K2 MAP4 MAP6 MAP7D1 MAPK1 MAPK3 MAPK8IP3 MAPRE1 MAPRE2 MAPRE3 MAPT MARCKSL1 MARK1 MARK2 MBP MCCC2 MDH1 MDH2 MINK1 MOG MOGS MPO MPP1 MPP2 MPP7 MPRIP MRAS MSN MT-CO2 MTARC2 MTDH MTHFD1 MTHFD1L MTX1 MVP MYCBP2 MYH10 MYH11 MYH14 MYH9 MYL12B MYL6 MYL6B MYO18A MYO1B MYO1C MYO1D MYO1E MYO1F MYO5A MYO6 NAP1L4 NAPA NAPB NAPG NCALD NCAM1 NCAM2 NCAN NCDN NCKAP1 NCKAP1L NCKIPSD NDRG1 NDRG2 NDUFA10 NDUFA12 NDUFA13 NDUFA2 NDUFA5 NDUFA7 NDUFA9 NDUFB10 NDUFB6 NDUFB7 NDUFB8 NDUFB9 NDUFS1 NDUFS2 NDUFS3 NDUFS6 NDUFS7 NDUFV1 NDUFV2 NEBL NEFH NEFL NEFM NEGR1 NEO1 NFASC NHERF2 NIPSNAP1 NIPSNAP2 NLGN2 NME3 NNT NOMO1 NOP58 NPEPPS NPM1 NPTN NPTX1 NRAS NRCAM NRXN1 NRXN3 NSF NSFL1C NT5E NTM NUMBL OGDH OGDHL OGT OLA1 OPA1 OPCML OXCT1 PABPC1 PABPC4 PACS1 PACSIN1 PACSIN2 PAICS PAK1 PAM16 PARK7 PARP1 PBXIP1 PC PCBP1 PCBP2 PCLO PCMT1 PDCD6IP PDE1A PDE2A PDE8A PDHA1 PDHB PDHX PDIA3 PDIA6 PDK3 PDPK1 PDXK PDXP PEA15 PEBP1 PEX11B PFKL PFKM PFKP PFN1 PGAM1 PGAM5 PGD PGK1 PHACTR1 PHB1 PHB2 PHGDH PHYHIP PI4KA PIN1 PIP4K2A PIP4K2B PIP5K1C PITPNA PKM PKN1 PKP4 PLCB1 PLCB4 PLCD1 PLCG1 PLD3 PLEC PLEKHA1 PLEKHA5 PLEKHA6 PLP1 PLPBP PLPP3 PLPPR4 PLXNA1 PLXNA2 PLXNA3 PMVK PNKD PNPLA6 POR PPFIA1 PPFIA2 PPFIA3 PPFIA4 PPIA PPIB PPID PPP1CA PPP1CB PPP1CC PPP1R12A PPP1R21 PPP1R7 PPP1R9A PPP1R9B PPP2R1A PPP2R5D PPP3CA PPP3CB PRAF2 PRDX1 PRDX2 PRDX5 PRDX6 PREX1 PRKACB PRKAR1A PRKAR2A PRKAR2B PRKCA PRKCB PRKCE PRKCG PRKDC PRKRA PRMT5 PRODH PRPH PRPS1 PSD PSD3 PSMB6 PSMC1 PSMD11 PSMD14 PSMD2 PTK2 PTK2B PTPN11 PTPN23 PTPRD PTPRF PTPRS PTPRZ1 PURA PURB PYCR3 PYGB PYGM QDPR RAB10 RAB11B RAB11FIP5 RAB13 RAB14 RAB15 RAB18 RAB1A RAB1B RAB21 RAB35 RAB3A RAB3C RAB3GAP1 RAB3GAP2 RAB4B RAB5A RAB5B RAB5C RAB6A RAB6B RAB7A RAB8B RAC1 RALA RANGAP1 RAP1A RAP1GAP RAP1GDS1 RAPGEF2 RAPGEF4 RAPH1 RARS1 RASAL1 RASAL2 RASGRF2 RBX1 RDX REEP5 REPS2 RGS7 RHOA RHOB RHOG RHOT1 RHOT2 RIC8A RIMBP2 RIMS1 RIN1 RMDN3 ROCK1 ROCK2 ROGDI RPH3A RPL10A RPL12 RPL13 RPL13A RPL14 RPL18A RPL23A RPL24 RPL3 RPL30 RPL35 RPL36 RPL38 RPL4 RPL6 RPL7 RPL7A RPL8 RPL9 RPLP0 RPN1 RPN2 RPS11 RPS13 RPS14 RPS15A RPS16 RPS17 RPS18 RPS19 RPS25 RPS27 RPS3 RPS3A RPS5 RPS8 RRBP1 RTCB RTN1 RTN3 RTN4 RYR2 SACM1L SACS SAMM50 SAR1A SBF1 SCAI SCD5 SCFD1 SCRIB SCRN1 SDCBP SEC13 SEC23A SEC24C SEC31A SEPTIN10 SEPTIN11 SEPTIN4 SEPTIN5 SEPTIN6 SEPTIN7 SEPTIN8 SEPTIN9 SESTD1 SFN SFXN1 SFXN3 SGCD SGIP1 SGSM1 SH3GL1 SH3GL2 SH3GL3 SH3GLB2 SH3PXD2A SHANK1 SHANK2 SHANK3 SHMT2 SHTN1 SIPA1L1 SIRPA SIRT2 SKIC2 SKIC3 SLC12A2 SLC17A7 SLC1A2 SLC25A1 SLC25A11 SLC25A12 SLC25A13 SLC25A3 SLC25A31 SLC25A4 SLC25A5 SLC25A6 SLC27A1 SLC27A4 SLC2A1 SLC3A2 SLC4A1 SLC4A4 SLC8A2 SLIRP SLK SNAP25 SNAP91 SND1 SNPH SNTA1 SNTB1 SNTB2 SNX1 SNX12 SNX2 SNX27 SNX3 SNX4 SNX5 SNX6 SNX9 SORBS1 SORBS2 SPECC1 SPIRE1 SPTAN1 SPTB SPTBN1 SPTBN2 SPTBN4 SRC SRCIN1 SRGAP3 SRI SRPK2 SRPRA SRPRB SSBP1 STAT1 STIP1 STK32C STK38L STK39 STOM STRAP STRN4 STUB1 STUM STX12 STX1A STX1B STX4 STX7 STXBP1 STXBP3 STXBP5 SUCLA2 SV2A SYN1 SYN2 SYN3 SYNCRIP SYNE1 SYNGAP1 SYNJ1 SYNPO SYP SYT1 SYT5 SYT7 TACC1 TAGLN2 TAGLN3 TALDO1 TAOK1 TAOK2 TBC1D17 TBCB TBCD TBK1 TCP1 TCP11L1 TFAM TIMM50 TJP1 TJP2 TKT TLN1 TLN2 TMOD1 TMOD2 TNC TNPO1 TNR TOLLIP TOM1L2 TOMM20 TOMM34 TOMM40L TOMM70 TPI1 TPM1 TPM3 TPM4 TPP1 TPPP TRAP1 TRAPPC3 TRAPPC9 TRIM2 TRIM3 TRIO TSC2 TSC22D4 TSG101 TTC7B TUBA1A TUBA1B TUBA4A TUBB2A TUBB2B TUBB3 TUBB4A TUBB4B TUBG1 TUBG2 TUFM TWF1 TXNL1 UBA1 UBC UBE2M UBE2N UBE2V2 UBE3C UBE4A UBL4A UBR4 UBXN6 UCHL1 UFL1 UGP2 UNC13A UPF1 UQCRB UQCRC1 UQCRC2 UQCRFS1 USO1 USP14 USP15 USP5 USP9X VAC14 VAMP2 VAMP3 VAPA VAPB VARS1 VCAN VCL VCP VCPIP1 VDAC1 VDAC2 VDAC3 VGF VIM VPS11 VPS16 VPS18 VPS29 VPS33A VPS35 VPS39 VPS45 VPS4A VPS51 VPS52 VPS53 VSNL1 VTA1 WASF1 WASF2 WASF3 WASHC4 WASHC5 WASL WDR1 WDR37 WDR47 WDR48 WDR7 WDR91 WFS1 WIPF2 WNK1 XPO1 XPO7 YARS1 YES1 YWHAB YWHAE YWHAG YWHAH YWHAQ YWHAZ
Column: Table4.XLS-Communities-gene_name
Caption: of the proteins between the clusters and enrichment results are shown in Supplementary Table **S4**  Click here for additional data file

Paper: PMC5492163
